Paper: PMC9664253
Gene lists read by software from the paper's tables and supplementary files (Rummagene). Names were converted to human gene symbols, whatever the organism studied; row order is not kept.

Column: EFS2-20-e07634.nxml--FOCUSsw_scenario
Caption: of the outcome of the risk assessment for aquatic organisms is presented in Table **1**  Overview of the outcome of the risk assessment for aquatic organismsOilseed rape – 1 or 2 applicationsD2D3D4D5R1R3SunflowerR4
Genes (5): CD1A CD1D DIO2 DIO3 MAB21L3
